Paper: PMC7228968 (part 2 of 2)
Source: Rummagene, which extracts columns of genes from supplementary tables. Genes are given as human symbols even where the study used another organism, and not in the table's order.

Column: 41598_2020_64929_MOESM2_ESM.xlsx-MAST_clusters_diff_exp_not_corr-gene_symbol
Caption: at least two clusters in six samples, but no intra-individual transcriptional clusters for samples ETV6.RUNX**1**  Supplementary Table 1
Genes (942): AAK1, ABCE1, ABHD17B, ABHD3, ABTB1, ACAP1, ADA, ADD1, ADD3, ADGRE5, ADGRF1, ADGRG1, ADISSP, ADK, AEBP1, AFF3, AFF4, AHNAK, AIF1, AK1, AKAP12, AKIRIN2, ALDH1A1, ALDH1A2, ALDOA, ALOX5AP, ANKRD12, ANKRD28, ANP32B, ANXA1, ANXA11, ANXA2, ANXA4, ANXA6, AP1S2, APBB1IP, APEX1, APRT, ARGLU1, ARHGAP24, ARHGAP45, ARHGDIB, ARID3A, ARID4A, ARL4C, ARLN, ARMH1, ARPC2, ARPC3, ARPP21, ATF4, ATM, ATP1A1, ATP1B3, ATP2A3, ATP5MC1, ATP5MC3, ATP5MG, ATXN10, B2M, BAALC, BACH2, BANK1, BBX, BCL7A, BIN1, BIN2, BLCAP, BLK, BLOC1S1, BMI1, BTG1, BTG2, BTK, BZW2, C12orf57, C12orf75, C16orf54, C1QBP, C1QTNF4, C1orf56, C2CD4C, CALD1, CALHM6, CALM1, CALR, CAMK1D, CAPG, CAPZB, CARHSP1, CASP8, CAST, CBR1, CCDC69, CCL17, CCL3, CCL3L3, CCL4, CCL4L2, CCN2, CCND2, CCND3, CCNDBP1, CCNG2, CCNL1, CCR6, CCT3, CCT6A, CCT8, CD164, CD19, CD1B, CD1E, CD22, CD24, CD27, CD34, CD37, CD38, CD44, CD52, CD53, CD55, CD63, CD68, CD69, CD72, CD74, CD79A, CD79B, CD81, CD82, CD84, CD8A, CD9, CD99, CDC25B, CDC42, CDC42SE1, CDHR3, CDK6, CDK9, CDKN2A, CDKN2D, CELF2, CENPV, CFAP251, CHI3L2, CHMP1B, CHMP4B, CIB1, CIRBP, CITED2, CKLF, CLEC11A, CLEC2D, CLK1, CLMB, CLN8, CLNS1A, CMSS1, CMTM2, CMTM7, CMTM8, CNN2, CNPY2, COMT, CORO1A, COTL1, COX7B, COX8C, CPNE5, CRBN, CRIP1, CRIP2, CRMP1, CSF3R, CSGALNACT1, CSRP2, CST3, CSTB, CTSZ, CXCR4, CXXC5, CYB561A3, CYB5A, CYBB, CYGB, CYSLTR1, CYTL1, DAAM1, DAPP1, DAZAP2, DBI, DBN1, DBNL, DCK, DDIT4, DDIT4L, DDX17, DDX21, DDX5, DEPP1, DGKD, DIPK1C, DKC1, DNASE1L3, DNTT, DPEP1, DRAM2, DUSP1, DUSP2, DYNLRB1, EBF1, EBNA1BP2, ECM1, EEF1B2, EFHC1, EFNA1, EFNB2, EGFL7, EGR1, EHD2, EIF1, EIF1B, EIF3B, EIF3D, EIF4A1, EIF4EBP1, EIF5B, ELF1, ELF2, ELOVL4, EMP3, ENG, ENO1, EPHB6, ERG, ERGIC1, ERH, ERP29, ESF1, ESYT1, ETS1, ETS2, EVL, EZR, F13A1, F2RL3, FABP5, FADS3, FAM107B, FAM3C, FAM43A, FBLN2, FCGRT, FCMR, FERMT3, FGFR1OP2, FGR, FHIT, FHL1, FKBP4, FKBP5, FLI1, FLNA, FLT3, FMNL1, FNIP1, FOS, FOSB, FOXP1, FRMD4B, FTH1, FUCA1, FUNDC2, FXYD5, FYB1, GAB1, GABARAPL2, GABPB1, GADD45B, GADD45G, GADD45GIP1, GAPDH, GBP4, GDI2, GEMIN7, GFRA4, GIMAP4, GIMAP7, GLG1, GLIPR1, GLRX, GMFG, GNA15, GNG11, GNG7, GNL3, GPATCH4, GPM6B, GPR146, GPR18, GPSM3, GPX1, GRK2, GSN, GSTP1, GTF3C5, GYPC, H1-0, H1-10, H1-2, H2AC25, H2AC6, H2AC8, H2BC21, H2BC5, H3-3A, H3-3B, H3C10, H4C8, HAP1, HBEGF, HCK, HCST, HDAC7, HEMGN, HERPUD1, HHEX, HKDC1, HLA-A, HLA-B, HLA-C, HLA-DMA, HLA-DMB, HLA-DPA1, HLA-DPB1, HLA-DQA1, HLA-DQB1, HLA-DRA, HLA-DRB1, HLA-E, HMCES, HMGA1, HMGB2, HMGCS1, HMHB1, HNRNPA1, HNRNPA1L2, HNRNPAB, HNRNPH1, HPGD, HPS4, HRK, HSH2D, HSP90AB1, HSP90B1, HSPA4, HSPA8, HSPB1, HSPD1, HSPE1, HVCN1, ICAM2, ICAM3, ICOSLG, ID2, ID3, IER2, IFI16, IFITM3, IFNGR2, IFRD1, IGFBP2, IGFBP5, IGFBP7, IGLL1, IKZF3, IL13RA1, IL1B, IL2RG, IL3RA, IL7R, IMPDH2, INPP5D, INTS3, IPCEF1, IPO11, IQGAP1, IQSEC1, IRAG1, IRF1, IRF7, IRF8, IRF9, IRX1, IRX3, ISG15, ISG20, ITGA4, ITGAE, ITGB1, ITGB2, ITM2A, ITM2B, ITSN2, JAK1, JCHAIN, JPT1, JUN, JUNB, JUND, JUP, KLF13, KLF2, KLF3, KLF6, KLHL24, KLRB1, LAIR1, LAPTM5, LARS1, LAT, LBH, LCK, LCN6, LCN8, LCP1, LDHA, LDHB, LDLR, LEF1, LETM1, LGALS1, LGALS3BP, LGALS9, LHPP, LIMD2, LIMS2, LITAF, LMAN1, LMF1, LMNA, LPAR6, LRP10, LRRFIP1, LSP1, LST1, LTB, LUC7L3, LY6E, LY6H, LYAR, LYRM4, MACROD2, MACROH2A1, MAD1L1, MAP1LC3B, MAP2K3, MCL1, MCUB, MDFI, MDK, MDM2, MED13L, MEF2C, MGAT4A, MID1IP1, MIEN1, MIF, MILR1, MIS18BP1, MKNK2, MLF2, MLXIP, MME, MPP1, MRPL12, MRPL51, MRPL57, MRPS6, MS4A1, MS4A6A, MSI2, MT-ND5, MT-ND6, MTF2, MTPN, MTSS1, MTURN, MX1, MX2, MXD3, MYADM, MYB, MYL12A, MYL12B, MYL6, MYLIP, MYO1C, MYO1G, MYO7B, MYOM2, MZB1, N4BP2L2, NAP1L1, NBEAL1, NCBP2, NCF1, NCF4, NCOA3, NCOR2, NDUFAB1, NDUFAF8, NDUFS5, NEGR1, NEIL1, NEU1, NFKBIA, NHERF2, NHP2, NIBAN3, NINJ1, NKAIN4, NKG7, NKX3-1, NLRC5, NME1, NMT2, NOSIP, NPC2, NPM1, NPM3, NPY, NR4A2, NREP, NRN1, NSMCE1, NT5C, NT5E, NTHL1, NTRK1, NUCB2, NUCLEOLIN, OAS1, OAZ1, OCIAD2, OFD1, ORAI2, OSTC, P2RX5, P2RY10, P2RY8, P4HA2, PA2G4, PAG1, PAICS, PAXX, PBXIP1, PCCA, PCDH10, PCDH9, PCID2, PCLAF, PCM1, PCP4, PCSK7, PDIA3, PDIA6, PDLIM1, PDLIM7, PEBP1, PECAM1, PFKL, PFKP, PFN1, PGGHG, PHACTR1, PHB1, PHB2, PHGDH, PHPT1, PHYKPL, PI16, PIGP, PKIB, PKM, PLAC8, PLAUR, PLD4, PLEC, PLEK, PLEKHA2, PLIN2, PLK2, PLP2, PLPP5, PMAIP1, PNISR, PNOC, PNRC1, POLD2, POLR2L, POU2AF1, POU2F2, POU4F1, PPA1, PPM1K, PPP1CA, PPP1R14A, PPP1R15A, PPP1R2, PPP2R5C, PRAME, PRDM2, PRDX1, PRDX4, PRDX6, PRKCB, PRKDC, PRMT7, PRODH2, PRR13, PRR7, PRX, PSAP, PSMA6, PSMB9, PSME2, PTCRA, PTEN, PTGER4, PTGES3, PTH2, PTMA, PTMS, PTP4A2, PTPN18, PTPN6, PTPRC, PTPRK, PXDN, PYCARD, QRSL1, QTRT1, R3HDM4, RAB29, RAB37, RAC2, RAG1, RALGPS2, RAN, RANBP1, RAP1GAP2, RASA4, RASD1, RASGRP2, RBM38, RCAN1, RCBTB2, RCN1, RCSD1, REL, RERGL, RETN, RFLNB, RGCC, RGS1, RGS10, RGS16, RGS19, RHBDF2, RHOB, RHOC, RHOH, RIPOR2, RNASEH2B, RNASET2, RNF125, RNF130, RPL10A, RPL12, RPL13, RPL14, RPL17, RPL18A, RPL19, RPL22, RPL23A, RPL27A, RPL28, RPL3, RPL32, RPL35, RPL36A, RPL37, RPL37A, RPL4, RPL5, RPL7, RPL7A, RPL8, RPL9, RPLP0, RPLP1, RPLP2, RPN2, RPS11, RPS12, RPS13, RPS16, RPS17, RPS18, RPS19, RPS2, RPS21, RPS23, RPS24, RPS25, RPS27L, RPS29, RPS3A, RPS4X, RPS4Y2, RPS5, RPS6, RPS8, RPSA, RSL1D1, RSRP1, RUBCNL, RUNX1, S100A10, S100A16, S100A4, S100A6, S100A9, S1PR4, SAMD9L, SAMHD1, SAMSN1, SARAF, SAT1, SBK1, SCPEP1, SDC2, SEL1L3, SELENOW, SELL, SELPLG, SEPTIN6, SERBP1, SERPINB6, SERPINF1, SERPING1, SET, SETD4, SF1, SFMBT2, SGK1, SH2B2, SH2D3C, SH2D4B, SH3BGRL3, SH3BP5, SH3TC1, SIGIRR, SIX6, SKAP2, SLC25A37, SLC25A39, SLC25A6, SLC2A3, SLC2A5, SLC35E3, SLC43A3, SLC51A, SLIRP, SMAD1, SMARCB1, SMCHD1, SMIM14, SMIM24, SMIM3, SMS, SNRPA, SNRPD1, SNRPE, SNRPF, SNTA1, SNX3, SOD2, SORBS2, SOX4, SP100, SPI1, SPIB, SPINT2, SPN, SPOCK2, SPP1, SPRY1, SPTBN1, SRGN, SRM, SRP9, SRPK2, SRSF5, SSB, SSBP2, STAG3, STK38, STK4, STMN1, STT3B, STX7, SUB1, SUMO1, SUN2, SWAP70, SYF2, SYNCRIP, SYNE2, SYNE3, SYNGR1, SYTL1, TAF1D, TAF7, TAGAP, TAGLN2, TASL, TBC1D1, TBC1D10C, TBCC, TBCD, TCF3, TCF4, TCFL5, TCL1A, TCL1B, TERF2, TFDP2, TFPI, TGFB1, THOC3, THSD7A, TIFA, TIMM13, TIMP1, TKT, TLE1, TLE5, TMBIM1, TMEM123, TMEM156, TMEM165, TMEM243, TMEM263, TMEM63A, TMPRSS15, TMSB10, TMSB4X, TNFAIP3, TNFRSF4, TNRC6B, TOB1, TOMM40, TOP2B, TOX, TP53INP1, TPI1, TPM3, TPO, TPST2, TPT1, TRABD, TRAF3IP3, TRAPPC1, TRH, TRIB2, TRIM38, TRIM56, TRPM4, TSC22D1, TSC22D3, TSPAN13, TSPAN2, TSPAN7, TSPYL2, TTC7A, TUBA1A, TUBA4A, TXN, TXNIP, UBASH3B, UBB, UBC, UBE2J1, UBL3, UBXN11, UCP2, UGP2, UGT3A2, UHRF1, UQCRH, UQCRQ, USP36, UTRN, VAMP2, VDAC1, VIM, VOPP1, VPREB1, VPREB3, WASF1, WASF2, WASHC4, WBP1L, WBP2, WDFY2, WDR43, WDR74, XAF1, XBP1, XG, XRCC6, YBX1, YBX3, YPEL3, YPEL5, YWHAE, YWHAH, YWHAQ, YWHAZ, ZCCHC7, ZFP36, ZFP36L1, ZFP36L2, ZMAT1, ZNF22, ZNF423

Column: 41598_2020_64929_MOESM2_ESM.xlsx-MAST_clusters_diff_exp_not_corr-ensembl_id
Caption: at least two clusters in six samples, but no intra-individual transcriptional clusters for samples ETV6.RUNX**1**  Supplementary Table 1
Genes (903): AAK1, ABCE1, ABHD17B, ABHD3, ABTB1, ACAP1, ADA, ADD1, ADD3, ADGRE5, ADGRF1, ADGRG1, ADISSP, ADK, AEBP1, AFF3, AFF4, AHNAK, AK1, AKAP12, AKIRIN2, ALDH1A1, ALDH1A2, ALDOA, ALOX5AP, ANKRD12, ANKRD28, ANP32B, ANXA1, ANXA11, ANXA2, ANXA4, ANXA6, AP1S2, APBB1IP, APEX1, APRT, ARGLU1, ARHGAP24, ARHGDIB, ARID3A, ARID4A, ARL4C, ARLN, ARMH1, ARPC2, ARPC3, ARPP21, ATF4, ATM, ATP1A1, ATP1B3, ATP2A3, ATP5MC1, ATP5MC3, ATP5MG, ATXN10, B2M, BAALC, BACH2, BANK1, BBX, BCL7A, BIN1, BIN2, BLCAP, BLK, BLOC1S1, BMI1, BTG1, BTG2, BTK, BZW2, C12orf57, C12orf75, C16orf54, C1QBP, C1QTNF4, C1orf56, C2CD4C, CALD1, CALHM6, CALM1, CALR, CAMK1D, CAPG, CAPZB, CARHSP1, CASP8, CAST, CBR1, CCDC69, CCL17, CCN2, CCND2, CCND3, CCNDBP1, CCNG2, CCNL1, CCR6, CCT3, CCT6A, CCT8, CD164, CD19, CD1B, CD1E, CD22, CD24, CD27, CD34, CD37, CD38, CD44, CD52, CD53, CD55, CD63, CD68, CD69, CD72, CD74, CD79A, CD79B, CD81, CD82, CD84, CD8A, CD9, CD99, CDC25B, CDC42, CDC42SE1, CDHR3, CDK6, CDK9, CDKN2A, CDKN2D, CELF2, CENPV, CFAP251, CHI3L2, CHMP1B, CHMP4B, CIB1, CIRBP, CITED2, CKLF, CLEC11A, CLEC2D, CLK1, CLMB, CLN8, CLNS1A, CMSS1, CMTM2, CMTM7, CMTM8, CNN2, CNPY2, COMT, CORO1A, COTL1, COX7B, COX8C, CPNE5, CRBN, CRIP1, CRIP2, CRMP1, CSF3R, CSGALNACT1, CSRP2, CST3, CSTB, CTSZ, CXCR4, CXXC5, CYB561A3, CYB5A, CYBB, CYGB, CYSLTR1, CYTL1, DAAM1, DAPP1, DAZAP2, DBI, DBN1, DBNL, DCK, DDIT4, DDIT4L, DDX17, DDX21, DDX5, DEPP1, DGKD, DIPK1C, DKC1, DNASE1L3, DNTT, DPEP1, DRAM2, DUSP1, DUSP2, DYNLRB1, EBF1, EBNA1BP2, ECM1, EEF1B2, EFHC1, EFNA1, EFNB2, EGFL7, EGR1, EHD2, EIF1, EIF1B, EIF3B, EIF3D, EIF4A1, EIF4EBP1, EIF5B, ELF1, ELF2, ELOVL4, EMP3, ENG, ENO1, EPHB6, ERG, ERGIC1, ERH, ERP29, ESF1, ESYT1, ETS1, ETS2, EVL, EZR, F13A1, F2RL3, FABP5, FADS3, FAM107B, FAM3C, FAM43A, FBLN2, FCGRT, FCMR, FERMT3, FGFR1OP2, FGR, FHIT, FHL1, FKBP4, FKBP5, FLI1, FLNA, FLT3, FMNL1, FNIP1, FOS, FOSB, FOXP1, FRMD4B, FTH1, FUCA1, FUNDC2, FXYD5, FYB1, GAB1, GABARAPL2, GABPB1, GADD45B, GADD45G, GADD45GIP1, GAPDH, GBP4, GDI2, GEMIN7, GFRA4, GIMAP4, GIMAP7, GLG1, GLIPR1, GLRX, GMFG, GNA15, GNG11, GNG7, GNL3, GPATCH4, GPM6B, GPR146, GPR18, GPX1, GSN, GSTP1, GTF3C5, GYPC, H1-0, H1-10, H1-2, H2AC25, H2AC6, H2BC21, H2BC4, H2BC5, H3-3A, H3-3B, H4C8, HAP1, HBEGF, HCK, HCST, HDAC7, HEMGN, HERPUD1, HHEX, HKDC1, HLA-C, HLA-E, HMCES, HMGA1, HMGB2, HMGCS1, HMHB1, HNRNPA1, HNRNPA1L2, HNRNPAB, HNRNPH1, HPGD, HPS4, HRK, HSH2D, HSP90AB1, HSP90B1, HSPA4, HSPA8, HSPB1, HSPD1, HSPE1, HVCN1, ICAM2, ICAM3, ICOSLG, ID2, ID3, IER2, IFI16, IFITM3, IFRD1, IGFBP2, IGFBP5, IGFBP7, IGLL1, IKZF3, IL13RA1, IL1B, IL2RG, IL3RA, IL7R, IMPDH2, INPP5D, INTS3, IPCEF1, IPO11, IQGAP1, IQSEC1, IRAG1, IRF1, IRF7, IRF8, IRF9, IRX1, IRX3, ISG15, ISG20, ITGA4, ITGAE, ITGB1, ITGB2, ITM2A, ITM2B, ITSN2, JAK1, JCHAIN, JUN, JUNB, JUND, JUP, KLF13, KLF2, KLF3, KLF6, KLHL24, KLRB1, LAIR1, LAPTM5, LARS1, LAT, LBH, LCK, LCN6, LCN8, LCP1, LDHA, LDHB, LDLR, LEF1, LETM1, LGALS1, LGALS3BP, LGALS9, LHPP, LIMD2, LIMS2, LITAF, LMAN1, LMF1, LMNA, LPAR6, LRP10, LRRFIP1, LSP1, LTB, LUC7L3, LY6E, LY6H, LYAR, LYRM4, MACROD2, MACROH2A1, MAD1L1, MAP1LC3B, MAP2K3, MCL1, MDFI, MDK, MDM2, MED13L, MEF2C, MGAT4A, MID1IP1, MIEN1, MIF, MILR1, MIS18BP1, MKNK2, MLF2, MLXIP, MME, MPP1, MRPL12, MRPL51, MRPL57, MRPS6, MS4A1, MS4A6A, MSI2, MTF2, MTPN, MTSS1, MTURN, MX1, MX2, MXD3, MYADM, MYB, MYL12A, MYL12B, MYL6, MYLIP, MYO1C, MYO1G, MYO7B, MYOM2, MZB1, N4BP2L2, NAP1L1, NBEAL1, NCBP2, NCF1, NCF4, NCOA3, NDUFAB1, NDUFS5, NEGR1, NEIL1, NFKBIA, NHERF2, NHP2, NIBAN3, NINJ1, NKAIN4, NKG7, NKX3-1, NLRC5, NME1, NMT2, NOSIP, NPC2, NPM1, NPM3, NPY, NR4A2, NREP, NRN1, NSMCE1, NT5C, NT5E, NTHL1, NTRK1, NUCB2, NUCLEOLIN, OAS1, OAZ1, OCIAD2, OFD1, ORAI2, OSTC, P2RX5, P2RY10, P2RY8, P4HA2, PA2G4, PAG1, PAICS, PAXX, PBXIP1, PCCA, PCDH10, PCDH9, PCID2, PCM1, PCP4, PCSK7, PDIA3, PDIA6, PDLIM1, PDLIM7, PEBP1, PECAM1, PFKL, PFKP, PFN1, PHACTR1, PHB1, PHB2, PHGDH, PHPT1, PHYKPL, PI16, PIGP, PKIB, PKM, PLAC8, PLAUR, PLD4, PLEC, PLEK, PLEKHA2, PLIN2, PLK2, PLP2, PLPP5, PMAIP1, PNISR, PNOC, PNRC1, POLD2, POLR2L, POU2AF1, POU2F2, POU4F1, PPA1, PPM1K, PPP1CA, PPP1R14A, PPP1R15A, PPP1R2, PPP2R5C, PRAME, PRDM2, PRDX1, PRDX4, PRDX6, PRKCB, PRKDC, PRMT7, PRODH2, PRR13, PRR7, PRX, PSAP, PSMA6, PSME2, PTCRA, PTEN, PTGER4, PTGES3, PTH2, PTMA, PTMS, PTP4A2, PTPN18, PTPN6, PTPRC, PTPRK, PXDN, PYCARD, QRSL1, QTRT1, R3HDM4, RAB29, RAB37, RAC2, RAG1, RALGPS2, RAN, RANBP1, RAP1GAP2, RASA4, RASD1, RASGRP2, RBM38, RCAN1, RCBTB2, RCN1, RCSD1, REL, RERGL, RETN, RGCC, RGS1, RGS10, RGS16, RGS19, RHBDF2, RHOB, RHOC, RHOH, RNASEH2B, RNASET2, RNF125, RNF130, RPL10A, RPL12, RPL13, RPL14, RPL17, RPL18A, RPL19, RPL22, RPL23A, RPL27A, RPL28, RPL3, RPL32, RPL35, RPL36A, RPL37, RPL37A, RPL4, RPL5, RPL7, RPL7A, RPL8, RPL9, RPLP0, RPLP1, RPLP2, RPN2, RPS11, RPS12, RPS13, RPS16, RPS17, RPS18, RPS19, RPS2, RPS21, RPS23, RPS24, RPS25, RPS27L, RPS29, RPS3A, RPS4X, RPS5, RPS6, RPS8, RPSA, RSL1D1, RSRP1, RUNX1, S100A10, S100A16, S100A4, S100A6, S100A9, S1PR4, SAMD9L, SAMHD1, SAMSN1, SARAF, SAT1, SBK1, SCPEP1, SDC2, SEL1L3, SELL, SELPLG, SEPTIN6, SERBP1, SERPINB6, SERPINF1, SERPING1, SET, SETD4, SF1, SFMBT2, SGK1, SH2B2, SH2D3C, SH2D4B, SH3BGRL3, SH3BP5, SH3TC1, SIGIRR, SIX6, SKAP2, SLC25A37, SLC25A39, SLC25A6, SLC2A3, SLC2A5, SLC35E3, SLC43A3, SLC51A, SLIRP, SMAD1, SMARCB1, SMCHD1, SMIM14, SMIM24, SMIM3, SMS, SNRPA, SNRPD1, SNRPE, SNRPF, SNTA1, SNX3, SORBS2, SOX4, SP100, SPI1, SPIB, SPINT2, SPN, SPOCK2, SPP1, SPRY1, SPTBN1, SRGN, SRM, SRP9, SRPK2, SRSF5, SSB, SSBP2, STAG3, STK38, STK4, STMN1, STT3B, STX7, SUB1, SUMO1, SUN2, SWAP70, SYF2, SYNCRIP, SYNE2, SYNE3, SYNGR1, SYTL1, TAF1D, TAF7, TAGAP, TAGLN2, TASL, TBC1D1, TBC1D10C, TBCC, TBCD, TCF3, TCF4, TCFL5, TCL1A, TCL1B, TERF2, TFDP2, TFPI, TGFB1, THOC3, THSD7A, TIFA, TIMM13, TIMP1, TKT, TLE1, TLE5, TMBIM1, TMEM123, TMEM156, TMEM165, TMEM243, TMEM263, TMEM63A, TMPRSS15, TMSB10, TMSB4X, TNFAIP3, TNFRSF4, TNRC6B, TOB1, TOMM40, TOP2B, TOX, TP53INP1, TPI1, TPM3, TPO, TPST2, TPT1, TRABD, TRAF3IP3, TRAPPC1, TRH, TRIB2, TRIM38, TRIM56, TRPM4, TSC22D1, TSC22D3, TSPAN13, TSPAN2, TSPAN7, TSPYL2, TTC7A, TUBA1A, TUBA4A, TXN, TXNIP, UBASH3B, UBB, UBC, UBE2J1, UBL3, UBXN11, UCP2, UGP2, UGT3A2, UQCRH, UQCRQ, USP36, UTRN, VAMP2, VDAC1, VIM, VOPP1, VPREB1, VPREB3, WASF1, WASF2, WBP1L, WBP2, WDFY2, WDR43, WDR74, XAF1, XBP1, XG, XRCC6, YBX1, YBX3, YPEL3, YPEL5, YWHAE, YWHAH, YWHAQ, YWHAZ, ZCCHC7, ZFP36, ZFP36L1, ZFP36L2, ZMAT1, ZNF22, ZNF423

Column: 41598_2020_64929_MOESM5_ESM.xlsx-genotype_stats_clusters_annotat-symbol
Caption: and genomic locations between samples (except for sample ETV6.RUNX1.1 that had less mutations) (Fig. **4**)  Supplementary Table 4
Genes (26): ANXA6, BRD3, CACUL1, CDKN2A, CERS5, CREBBP, DNAAF9, EP300, FBXO11, HLA-DQB2, MAML2, MNMIP1, MX1, MYL6B, NUP98, PAPOLA, PDXK, PSMD3, SLC26A11, SMARCB1, SMURF2, SSH2, TCERG1, UBE2D2, WBP1, ZDHHC4
